Paper: PMC2774327 (part 1 of 2)
Source: Rummagene, which extracts columns of genes from supplementary tables. Genes are given as human symbols even where the study used another organism, and not in the table's order.

Column: 1471-2105-10-348-S8.XLS-Sheet1-Unnamed_1
Caption: annotation differences that result from different depths of experimental evidence (see additional files 6, **8**)  Additional file 8Table S5- Lists of genes derived from keywords search in GeneCards  Click here for file
Genes (927): ABCA2, ABCA3, ABCB1, ABHD11, ABLIM1, ABLIM3, ACOX3, ADAM11, ADAM12, ADAM17, ADAM18, ADAM19, ADAM2, ADAM20, ADAM21, ADAM22, ADAM23, ADAM28, ADAM29, ADAM30, ADAM33, ADAM7, ADAM8, ADAM9, ADAMTS1, ADAMTS10, ADAMTS12, ADAMTS9, ADAMTSL4, AFF3, AFM, AGT, AHI1, AHSG, AK2, AKR1B1, AKT1, AKTIP, ALDH1A2, ALDH1B1, ALDOA, ALDOB, ALK, ALPL, ALX1, ALX3, AMELX, AMELY, ANGPT1, ANGPT4, ANK1, ANK3, ANKRD17, APLP1, APOC3, ARGFX, ARID5A, ARL5A, ARMC3, ARMCX1, ARMCX2, ARMCX3, ARNT2, ARPC1A, ARPC1B, ARSL, ARX, ASCL3, ASCL4, ASXL1, ATOH7, ATP2B1, ATP2B2, ATP2B3, ATP2B4, ATRAID, ATRX, AURKA, AVIL, BAALC, BAMBI, BARX1, BAZ1B, BBS1, BBS7, BCAR3, BCL2A1, BCO1, BICC1, BIN1, BIRC5, BLNK, BMP15, BMP2K, BMP6, BMP7, BMP8B, BOC, BOLL, BPY2, BPY2B, BPY2C, BRCA2, BST2, BTK, BUD23, CA10, CAPN15, CASP1, CBY1, CCDC50, CCL17, CCN4, CCN5, CCN6, CCR10, CCR4, CCR9, CD151, CD28, CD37, CD3E, CD40, CD53, CD63, CD7, CD81, CD9, CDH11, CDH12, CDH16, CDH22, CDH4, CDK5R1, CDON, CELSR1, CENPI, CFC1, CHD4, CHRNA9, CHST8, CHST9, CLDN11, CLDN4, CLIP2, CLRN1, CMAS, CMTM1, CMTM2, CNMD, CNTN1, CNTN2, CNTN4, CNTN5, CNTN6, COQ7, CRB1, CRMP1, CRYAA, CRYAB, CRYBA1, CRYBA2, CRYBA4, CRYBB1, CRYBB2, CRYBB3, CRYGA, CRYGB, CRYGC, CRYGD, CRYGS, CRYM, CSF1, CSH1, CSH2, CSRNP1, CSRP1, CSRP2, CSRP3, CST9L, CSTA, CTBP1, CTPS1, CXCL1, CXCL11, CXCR2, CXCR3, CYP1B1, CYP7B1, D2HGDH, DAAM1, DAB1, DACH1, DAZAP1, DAZL, DBN1, DCDC2, DCX, DDB2, DDX25, DDX4, DFFA, DFFB, DGCR2, DGCR6, DHCR7, DHH, DIAPH2, DIDO1, DIO3, DISC1, DISP1, DISP2, DKK1, DKK2, DKK3, DKK4, DLX2, DLX3, DLX4, DLX5, DLX6, DMBX1, DMRT1, DNAJC30, DNMT1, DNMT3A, DNMT3B, DNMT3L, DPPA3, DPRX, DPYSL5, DRD1, DRG2, DUXA, DVL1, DYM, DYRK1A, DYRK2, DYRK4, EBF4, EDA, EDAR, EDARADD, EDIL3, EDN3, EEF1A2, EFEMP2, EFNA1, EFNA2, EFNA3, EFNA4, EFNA5, EFNB1, EFNB2, EFNB3, EGFL6, EGR3, EIF4H, EMB, EMX2, EN1, EN2, ENAM, ENO2, ENO3, EOMES, EPHA1, EPHA2, EPHA3, EPHA4, EPHA5, EPHA7, EPHA8, EPHB1, EPHB2, EPHB3, EPHB4, EPHB6, ESR1, ESRRB, ESS2, ETS1, ETS2, ETV6, EYA1, EYA2, EYA3, EYA4, EZH2, F2, FADD, FAP, FAT1, FAT2, FBLN2, FBLN5, FBN3, FBXW4, FCRLA, FGD1, FGF1, FGF10, FGF11, FGF12, FGF13, FGF14, FGF16, FGF17, FGF18, FGF19, FGF2, FGF20, FGF21, FGF22, FGF23, FGF3, FGF4, FGF5, FGF6, FGF7, FGF8, FGF9, FGFR3, FGL1, FJX1, FKTN, FOXC1, FOXC2, FOXF1, FOXG1, FOXI1, FOXN4, FOXP1, FOXP2, FOXP4, FOXR1, FSHR, FXR2, FZD2, FZD3, GALNT17, GAP43, GAS7, GATA1, GCM2, GDAP1, GDF1, GDF11, GDF5, GDF6, GDF7, GFAP, GFI1, GFUS, GGTA1, GJA1, GKAP1, GLI1, GLIS3, GLMN, GPRC5A, GRHL1, GRHL3, GRID2, GRIN3A, GRN, GSC, GSC2, GSK3B, GTF2I, GTF2IRD1, GULP1, H2AZ1, HACD1, HAND1, HAND2, HDAC2, HDAC3, HDAC4, HDAC5, HDAC6, HDAC7, HDAC8, HDAC9, HECA, HES5, HESX1, HEY1, HEY2, HHEX, HHIP, HIRA, HNF4A, HNRNPLL, HOPX, HOXA1, HOXA10, HOXA11, HOXA13, HOXA2, HOXA3, HOXA4, HOXA5, HOXA6, HOXA7, HOXA9, HOXB13, HOXB2, HOXB3, HOXB4, HOXB5, HOXB6, HOXB8, HOXC11, HOXC13, HOXD1, HOXD10, HOXD4, HSD17B10, HSPB1, HTT, IAPP, ICAM5, IFNG, IFT80, IGF1, IGF2, IGF2BP3, IGFL1, IGFL2, IGFL3, IGFL4, IGL, IKZF2, IKZF3, IKZF4, IKZF5, IL11, IL12B, IL7, IL7R, IL9R, INSL3, INSL6, INVS, IRAG2, ISL1, ISX, JAG2, KIAA0319L, KIF1A, KITLG, KLF12, KLK4, KMT2A, KRT19, L1CAM, LAMA2, LAMA3, LAMA4, LAMA5, LAT2, LATS1, LCK, LCP2, LDOC1, LEFTY1, LEFTY2, LEP, LFNG, LGALS8, LHCGR, LHX1, LHX3, LHX4, LHX5, LHX6, LHX8, LHX9, LIF, LIMK1, LINS1, LMBR1, LMO2, LOXL1, LOXL2, LOXL3, LOXL4, LPIN1, LPIN2, LPIN3, LRG1, LRP1B, LRRC8A, LSAMP, LTA, LTB, LTBR, LTF, MAB21L1, MAB21L2, MAFK, MAGEL2, MAGOH, MAK, MAP1A, MAP1B, MAP1LC3C, MAP2, MAP2K1, MAP2K4, MAPK1, MAPK10, MAPK11, MAPK13, MAPK14, MAPK7, MAPK8, MAPK9, MATN3, MBD1, MBD2, MBD3, MBD3L1, MBD4, MECP2, MED13L, MEIS1, MEIS2, MEOX1, MEST, METTL27, MFNG, MINK1, MITF, MIXL1, MKKS, MLXIPL, MMADHC, MMP1, MMP10, MMP11, MMP12, MMP13, MMP14, MMP15, MMP16, MMP17, MMP19, MMP2, MMP20, MMP21, MMP23B, MMP24, MMP25, MMP26, MMP27, MMP28, MMP3, MMP7, MMP8, MMP9, MOSPD3, MPP7, MPZL2, MS4A1, MSX1, MUSK, MYH1, MYOG, MYT1, N4BP2, NAV2, NBL1, NDEL1, NEB, NEUROG3, NF2, NFAM1, NFASC, NFKB1, NFKB2, NGDN, NHLH1, NHS, NINJ2, NIPA1, NIPBL, NKX2-3, NKX2-5, NKX2-6, NKX3-2, NKX6-1, NKX6-3, NNAT, NODAL, NOG, NOMO1, NOMO2, NOMO3, NOTCH1, NOTCH2, NOTCH3, NOTCH4, NPAS1, NPAS4, NPHP3, NPHP4, NPM1, NR2E3, NR6A1, NRGN, NRL, NRN1, NRP2, NSD2, NSUN5, NTF3, NTF4, NTN1, NTNG1, NTRK3, NUDT6, NUMB, NYX, OTOR, OTP, OTX1, OTX2, OVGP1, P2RX1, P2RX3, PADI4, PAK3, PAK5, PAK6, PARN, PAX1, PAX3, PAX4, PAX5, PAX6, PAX7, PAX8, PAX9, PCDH1, PCDH11X, PCDH11Y, PCGF1, PDCD1, PDCD10, PDCD2, PDGFRA, PDLIM5, PDLIM7, PDX1, PHOX2A, PHOX2B, PITX1, PITX2, PITX3, PIWIL2, PIWIL3, PIWIL4, PKD1, PKD2, PLAG1, PLP1, PLPPR4, PLXNA2, POPDC1, POPDC3, POU1F1, POU4F1, PPARD, PPARGC1A, PPEF1, PPFIA1, PPFIA2, PPFIA3, PPFIBP1, PPM1D, PRDM10, PRDX1, PRDX2, PREB, PRKCG, PROM1, PRPH2, PRRC2A, PRRX2, PRSS22, PSENEN, PSMC1, PSPN, PTCH2, PTCRA, PTF1A, PTGIS, PTHLH, PTPRU, PUM1, RAG2, RAI2, RAN, RASGRP1, RASGRP4, RAX2, RCAN1, RCC1L, RCHY1, RELN, RERE, RET, RFXANK, RFXAP, RNF11, RNF111, RNF130, RNF144A, RNF2, RNF38, ROR2, RPL10A, RTTN, RUNX1, RUNX2, SCT, SEBOX, SEMA3A, SEMA3B, SEMA3E, SEMA3F, SEMA4A, SEMA5A, SEMA5B, SEMA6B, SEMA6D, SERPINI1, SERPINI2, SHANK2, SHH, SHROOM1, SIAH1, SIM1, SIX1, SIX2, SIX6, SKP1, SLC2A9, SLC31A1, SLC39A10, SLC39A12, SLC39A13, SLC39A14, SLC39A5, SLC39A6, SLC39A7, SMAD1, SNAI1, SNCG, SOCS3, SOX1, SOX10, SOX11, SOX12, SOX13, SOX14, SOX15, SOX17, SOX18, SOX2, SOX3, SOX30, SOX4, SOX5, SOX7, SOX8, SPAG4, SPI1, SPMIP6, SPRY2, SRC, SSC4D, STAT5B, STYK1, SUFU, SYBU, SYT12, TAB2, TALDO1, TAPT1, TBL2, TBPL1, TBR1, TBX1, TBX15, TBX19, TBX2, TBX21, TBX22, TBX3, TBX4, TBX5, TBX6, TCF25, TCOF1, TEF, TESK1, TESK2, TFAM, TFAP2A, TFAP2B, TFAP2C, TGFBR2, TGFBR3, TGIF1, THBS4, THPO, TIAM2, TLE5, TLL1, TLR1, TLR10, TLR2, TLR3, TLR4, TLR5, TLR6, TLR7, TLR8, TLR9, TM4SF1, TM4SF4, TM4SF5, TMPRSS3, TNFAIP1, TNFRSF11A, TNFRSF11B, TNFRSF17, TNFRSF19, TNFRSF9, TNFSF13, TNNI1, TNR, TOP2A, TOP2B, TP63, TP73, TPRX1, TPRX2, TRB, TRDMT1, TRG, TRIM37, TRIM45, TRIOBP, TSHZ1, TSPAN1, TSPAN12, TSPAN13, TSPAN15, TSPAN16, TSPAN2, TSPAN3, TSPAN31, TSPAN4, TSPAN5, TSPAN6, TSPAN7, TSPAN8, TSPAN9, TWIST2, UNC5C, UPK1A, UPK1B, URGCP, USH1G, USH2A, USP14, VAV1, VAX1, VAX2, VCAM1, VPREB1, VPS13B, VSX1, WBP2NL, WDR4, WIF1, WNK1, WNT1, WNT10A, WNT10B, WNT11, WNT16, WNT2, WNT2B, WNT3, WNT3A, WNT4, WNT5A, WNT5B, WNT6, WNT7A, WNT7B, WNT8A, WNT8B, WNT9A, WNT9B, WT1, XRCC4, YPEL1, ZAP70, ZBTB7B, ZIC1, ZIC4, ZIC5, ZNF12, ZNF212, ZNF423, ZNF43, ZP2, ZP3, ZP4, ZSCAN2

Column: 1471-2105-10-348-S8.XLS-Sheet1-Unnamed_2
Genes (1116): A1CF, A4GNT, AANAT, AARS1, AASS, ABAT, ABHD1, ABHD2, ABHD3, ACAA1, ACACA, ACACB, ACAD10, ACAD9, ACADL, ACADM, ACADS, ACADSB, ACAT1, ACAT2, ACE, ACE2, ACLY, ACO1, ACO2, ACOT2, ACOX1, ACOX2, ACOX3, ACP1, ACP3, ACP4, ACR, ACSL4, ACSS1, ACSS2, ACY1, ACYP1, ADA, ADAM17, ADAMTS10, ADAMTS12, ADAMTS13, ADAMTS2, ADAMTS4, ADAMTS5, ADAMTS8, ADAR, ADARB1, ADARB2, ADCY2, ADCY3, ADCY4, ADCY5, ADCY6, ADCY7, ADCY8, ADCY9, ADH1A, ADH1B, ADH1C, ADH4, ADH5, ADH7, ADI1, ADK, ADPRH, AGA, AGL, AGPAT1, AGT, AHR, AIP, AK1, AKAP7, AKR1A1, AKR1B1, AKR1B10, AKR1C1, AKR1C2, AKR1C3, AKR1C4, AKR1D1, AKTIP, ALAD, ALAS1, ALAS2, ALDH18A1, ALDH1A1, ALDH1A2, ALDH1A3, ALDH1B1, ALDH2, ALDH3A1, ALDH4A1, ALDH5A1, ALDH6A1, ALDH7A1, ALDH8A1, ALDH9A1, ALDOA, ALDOB, ALDOC, ALG1, ALG9, ALLC, ALOX12B, ALPG, ALPI, ALPL, ALPP, AMD1, AMPD1, AMPD3, AMT, ANPEP, APEH, APOBEC1, APOBEC3A, APOBEC3B, APOBEC3C, APOBEC3F, APOBEC3G, APOBEC3H, APOC2, APOD, APRT, ARG1, ARNT, ART4, ART5, ASAH1, ASPA, ATE1, ATG10, ATG3, ATG7, ATP1A1, ATP1A2, ATP1A3, ATP1A4, ATP1B1, ATP1B2, ATP1B3, ATP2A1, ATP2A2, ATP2A3, ATP2B1, ATP2B2, ATP2B3, ATP2B4, ATP2C1, ATP4A, ATP4B, ATP6AP1, ATP6V0A1, ATP6V0A4, ATP6V0B, ATP6V0C, ATP6V0D1, ATP6V0E1, ATP6V1A, ATP6V1B1, ATP6V1B2, ATP6V1C1, ATP6V1C2, ATP6V1D, ATP6V1E1, ATP6V1F, ATP6V1G1, ATP6V1G2, ATP6V1G3, ATP6V1H, ATPAF1, ATPAF2, AUH, AUP1, B3GALNT1, B3GALT1, B3GALT2, B3GALT4, B3GALT5, B3GAT1, B3GAT3, B3GNT2, B3GNT3, B3GNT4, B3GNT5, B4GALNT1, B4GALT1, B4GALT2, B4GALT3, B4GALT4, B4GALT5, B4GALT6, B4GALT7, BAAT, BCAT1, BCKDHA, BCO1, BDH1, BHMT, BIRC6, BLMH, BPHL, CA2, CAD, CALML5, CAMK1, CAMK2B, CAMK2D, CAMK2G, CAMK4, CAPN1, CAPN2, CASP1, CASP10, CASP14, CASP2, CASP3, CASP4, CASP5, CASP6, CASP7, CASP8, CASP9, CBR1, CBR3, CCK, CCKAR, CCL14, CCL7, CDA, CDC34, CDIPT, CDS1, CDS2, CES1, CES2, CES3, CFI, CH25H, CHAT, CHIT1, CHKA, CHKB, CHRAC1, CHST5, CILK1, CKB, CKM, CLC, CMA1, CMAS, CMPK2, COASY, COLQ, COQ3, COTL1, COX11, COX4I1, COX4I2, COX5A, COX5B, COX6A1, COX6A2, COX6B1, COX6C, COX8A, COXFA4, CPA5, CPA6, CPB2, CPD, CPN1, CPS1, CPT1A, CPT1B, CPZ, CRAT, CRYAA, CRYAB, CRYBA1, CRYBA2, CRYBA4, CRYBB1, CRYBB2, CRYBB3, CRYGA, CRYGB, CRYGC, CRYGD, CRYGS, CRYL1, CRYZ, CS, CSNK1G1, CSNK2B, CTH, CTPS1, CTPS2, CTSA, CTSC, CTSF, CTSO, CXCR3, CYLD, CYP11A1, CYP11B1, CYP11B2, CYP17A1, CYP19A1, CYP1A1, CYP1A2, CYP1B1, CYP20A1, CYP21A2, CYP24A1, CYP26A1, CYP26B1, CYP26C1, CYP27A1, CYP27B1, CYP27C1, CYP2A13, CYP2A6, CYP2A7, CYP2B6, CYP2C18, CYP2C19, CYP2C8, CYP2C9, CYP2D6, CYP2D7, CYP2E1, CYP2F1, CYP2J2, CYP2R1, CYP2S1, CYP2U1, CYP2W1, CYP39A1, CYP3A4, CYP3A43, CYP3A5, CYP3A7, CYP46A1, CYP4A11, CYP4A22, CYP4B1, CYP4F11, CYP4F12, CYP4F2, CYP4F22, CYP4F3, CYP4F8, CYP4X1, CYP4Z1, CYP51A1, CYP7A1, CYP7B1, CYP8B1, D2HGDH, DAD1, DAO, DAOA, DBR1, DBT, DCP1A, DCXR, DDAH1, DDAH2, DDOST, DDT, DDX11, DDX50, DECR1, DEGS2, DGAT1, DGKD, DGKG, DGKH, DGKI, DHCR7, DHDH, DHODH, DHRS1, DIO3, DMGDH, DMPK, DNAJC24, DPAGT1, DPEP1, DPEP2, DPH1, DPM1, DPM2, DPM3, DPP7, DPYD, DUT, DYNLL1, ECE1, ECE2, ECH1, ECI1, ECI2, EDDM3A, EDDM3B, EEF1A1, EEF1A2, EEF1D, EEF1G, EGLN2, ENAM, ENO1, ENO3, ENOX1, ENOX2, ENTPD2, EPHX1, EPRS1, ETNK1, F11, F13A1, F13B, FADS1, FADS2, FADS3, FAH, FARS2, FARSA, FARSB, FASN, FBP1, FBP2, FBXW2, FCSK, FDFT1, FDPS, FEN1, FH, FLAD1, FMO1, FMO2, FMO3, FMO4, FMO5, FPGS, FTCD, FUCA1, FUT1, FUT2, FUT3, FUT8, FXYD1, FXYD2, FXYD5, FXYD6, FXYD7, G3BP1, G6PC1, G6PC2, G6PD, GAD1, GAD2, GAL3ST2, GAL3ST3, GAL3ST4, GALE, GALK1, GALNS, GALNT1, GALNT14, GALNT3, GALNT4, GALNT6, GALNT7, GALNT8, GALNT9, GALT, GANC, GAPDH, GAPDHS, GART, GATM, GBA2, GBA3, GBE1, GCAT, GCDH, GCH1, GCK, GCKR, GCLC, GCLM, GCNT1, GCNT3, GCSH, GDA, GFPT1, GGCX, GGPS1, GGT1, GGT5, GGT6, GGT7, GGTA1, GGTLC2, GGTLC3, GHRL, GK, GLA, GLB1, GLDC, GLO1, GLS, GLUL, GM2A, GMPPA, GMPPB, GMPS, GNE, GNMT, GNPAT, GNPTAB, GNPTG, GNS, GOT1, GOT2, GPBAR1, GPD2, GPI, GPLD1, GPT2, GPX1, GPX4, GRHPR, GRK2, GSTA1, GSTA2, GSTA3, GSTA4, GSTK1, GSTM1, GSTM2, GSTM3, GSTM4, GSTM5, GSTP1, GSTZ1, GUCY1A2, GUCY2D, HACL2, HADH, HAGH, HAL, HARS1, HARS2, HDAC10, HDC, HEXA, HEXB, HHAT, HIBADH, HK3, HMBS, HMGCR, HMOX1, HMOX2, HNMT, HP, HS2ST1, HS3ST1, HS3ST2, HS3ST3A1, HS3ST3B1, HS3ST4, HS6ST1, HSD11B1, HSD17B12, HSD17B4, HSD17B7, HSD17B8, HSD3B7, HTRA1, HTRA4, HYAL1, ICMT, IDE, IDH1, IDH2, IDH3A, IDH3B, IDH3G, IDI1, IDO1, IDO2, IDS, IDUA, IFI30, IGF2R, IMPDH1, IMPDH2, INMT, INPP1, INPP4A, INPP4B, ISCU, ISYNA1, IVD, KARS1, KATNA1, KATNB1, KHK, KLK6, KLK7, KLKB1, KYAT1, KYNU, L2HGDH, LANCL1, LARS1, LCAT, LDLR, LGALS13, LGMN, LIPA, LIPF, LIPG, LIPT1, LOC102724197, LOX, LRAT, LTC4S, LYPLA1, LYPLA2, M6PR, MAFK, MAN2B1, MAOA, MAOB, MAP2K1, MAP3K1, MBD4, MCCC1, MCCC2, MCM4, MCM6, MCM7, ME1, ME2, ME3, METAP1D, METTL3, MGAM, MGAT1, MGAT2, MGAT3, MGST3, MITF, MMP1, MMP10, MMP11, MMP12, MMP2, MMP25, MMP28, MMP3, MMP7, MMP8, MMP9, MMUT, MOCS2, MOCS3, MOGS, MPO, MSRA, MTAP, MTHFD1, MTHFD1L, MTHFD2, MTR, MTRR, MUTYH, MVD, MVK, MYLK, MYLK2, MYO1A, NAAA, NAGA, NAGK, NAGLU, NAGPA, NAGS, NANS, NAPEPLD, NARS1, NAT2, NCF1, NCF4, NDST3, NDUFA10, NDUFA5, NDUFA8, NDUFB2, NDUFB3, NDUFB4, NDUFB5, NDUFB6, NDUFB7, NDUFS1, NDUFS3, NDUFS4, NDUFS6, NDUFS7, NEU1, NEU2, NEU3, NEU4, NFS1, NGLY1, NLN, NME4, NME6, NMNAT1, NMNAT2, NMNAT3, NNMT, NNT, NOS1, NOSTRIN, NOX3, NOX4, NPEPPS, NQO1, NT5C2, NT5C3A, NT5E, NT5M, NUDT1, NUDT2, OAS3, OAT, OCRL, ODC1, OGG1, OTC, OTUD1, OTUD6A, OTUD6B, OTUD7A, OXCT1, P3H1, P4HA1, P4HA2, P4HA3, P4HB, PADI1, PADI2, PADI3, PADI4, PADI6, PAFAH1B1, PAFAH2, PAH, PAICS, PAM, PANK1, PANK2, PANK3, PANK4, PAPOLG, PAPSS1, PARG, PARP1, PARP14, PARP3, PC, PCBD1, PCCA, PCCB, PCK1, PCK2, PCMT1, PCOLCE, PCSK1, PCSK2, PCSK4, PDE6A, PDE6B, PDE8A, PDHA1, PDK1, PDSS1, PEDS1-UBE2V1, PEMT, PEX7, PFAS, PFKFB1, PFKFB2, PFKL, PFKM, PFKP, PGD, PGK1, PHKA1, PHKG1, PHOX2A, PI4KA, PIGK, PIGL, PIGP, PIGS, PIGT, PIK3C2B, PIK3CG, PIK3R1, PIP4K2A, PIP5K1C, PKLR, PLA2G12A, PLA2G12B, PLA2G15, PLA2G1B, PLA2G2A, PLA2G3, PLA2G4A, PLA2G4B, PLA2G5, PLA2G6, PLA2G7, PLAT, PLAUR, PLCD3, PLCG2, PLG, PLOD1, PLOD2, PLOD3, PLPP1, PMVK, PNMT, PNPO, POFUT1, POLE3, POLE4, POLR1B, POLR2B, POMC, POMT1, POMT2, PON1, POR, PPA1, PPARA, PPAT, PPCDC, PPCS, PPOX, PPP1R18, PPP2CA, PPP2CB, PPP2R1A, PPP2R1B, PPP2R2A, PPP2R2B, PPP2R2C, PPP2R3A, PPP2R3B, PPP2R5A, PPP2R5B, PPP2R5C, PPP2R5D, PPP2R5E, PPT1, PRCP, PRDX1, PRDX2, PRDX4, PRDX5, PRDX6, PRIM1, PRIM2, PRKAA1, PRKAA2, PRKAB1, PRKAB2, PRKAG1, PRKAG2, PRKAG3, PRKCSH, PRODH2, PRPS1, PRPS1L1, PRPSAP2, PRSS1, PRSS12, PRSS2, PRSS22, PRSS3, PRSS8, PSEN1, PSEN2, PSPH, PTGIS, PTGS1, PTGS2, PTPA, PTPN1, PTPN22, PTS, PXK, PYCR1, PYGB, QDPR, QPCT, QPRT, RAD18, RAD50, RANBP2, RASSF9, RCE1, RDH12, RDH5, RDH8, RECK, RECQL, REN, RFT1, RNASEH2A, RNF14, RNF144A, RNF19A, RNF2, RNF216, RNF25, RNF8, RPE65, RRM1, SARDH, SAT1, SC5D, SCD, SDHB, SDHC, SDS, SEC14L2, SECISBP2, SENP1, SENP2, SEPHS1, SEPHS2, SGMS2, SGSH, SHMT1, SKAP1, SLC27A2, SLC30A10, SLC30A6, SLC30A7, SLC30A8, SLC35G5, SLC39A10, SLC39A12, SLC39A13, SLC39A14, SLC39A5, SLC39A6, SLC39A7, SLC9A1, SLPI, SMOX, SMS, SOAT2, SOD3, SPAM1, SPHK1, SPPL2B, SPTLC1, SPTLC2, SQLE, SRGN, SRM, SUCLA2, SULT1A1, SULT1A2, SULT1A3, SULT1A4, SULT1B1, SULT1C2, SULT1C4, SULT1E1, SULT2A1, SULT2B1, SUMF1, SUMF2, SUOX, TAF1, TALDO1, TBXAS1, TCIRG1, TDG, TERT, TESMIN, TGM2, TGM3, TGM7, TH, TIGAR, TK2, TMPRSS15, TOP1, TOP1MT, TOP2A, TOP2B, TOP3A, TOP3B, TP53I3, TPMT, TPO, TPP1, TPSAB1, TPSB2, TPSD1, TPSG1, TRAF6, TREH, TREX2, TRMT5, TRMU, TRUB1, TRUB2, TSG101, TST, TTL, TXN, TXNRD1, TXNRD2, TYMS, TYR, UBA3, UBA5, UBA6, UBA7, UBE2A, UBE2B, UBE2C, UBE2D1, UBE2D2, UBE2D3, UBE2E1, UBE2E3, UBE2G1, UBE2G2, UBE2H, UBE2I, UBE2J1, UBE2J2, UBE2K, UBE2L3, UBE2L6, UBE2M, UBE2N, UBE2Q1, UBE2R2, UBE2S, UBE2T, UBE2V1, UBE2V2, UBE2Z, UBE3B, UBE4A, UBE4B, UFC1, UFM1, UGP2, UGT1A1, UGT1A10, UGT1A3, UGT1A4, UGT1A5, UGT1A6, UGT1A7, UGT1A8, UGT1A9, UGT2A1, UGT2B17, UGT8, UROD, USP1, USP10, USP11, USP14, USP16, USP17L2, USP18, USP24, USP26, USP28, USP30, USP40, USP44, USP48, VKORC1, XBP1, XDH, XPNPEP2, XRCC4, XRN1, XYLB, XYLT2, YARS1, YOD1, ZAP70

Column: 1471-2105-10-348-S10.XLS-Sheet1-Table_S7
Caption: for each of eight gene sets expressed exactly in two tissues (see additional file **10**)  Additional file 10Table S7 - List of genes expressed in exactly two tissues  Click here for file
Genes (25): AKAP6, ANKRD28, ANKRD40, ARX, C1orf21, CAMK2B, CLCN4, DDN, ECPAS, EIF5, FBXO45, GFOD1, HMCES, HSDL1, KCNQ5, LNPK, MEF2C, NKAIN1, NKIRAS1, NR1D2, OXR1, PFDN4, PGP, RAB6A, RTF1

Column: 1471-2105-10-348-S10.XLS-Sheet1-Unnamed_1
Caption: for each of eight gene sets expressed exactly in two tissues (see additional file **10**)  Additional file 10Table S7 - List of genes expressed in exactly two tissues  Click here for file
Genes (29): ACACA, ACSL3, ANKH, ANO4, ATMIN, CAB39L, CCK, CDC14B, CHRM1, CLSTN2, EPHA5, LRATD1, LRRC8A, MTPN, NEXMIF, NPY, NUDT10, OPRK1, POLR3A, PPP3CA, RETREG2, RRP7A, SCAMP1, SPOCK1, SPTSSB, TCAF1, TTLL1, UNC5D, ZNF471

Column: 1471-2105-10-348-S10.XLS-Sheet1-Unnamed_2
Caption: for each of eight gene sets expressed exactly in two tissues (see additional file **10**)  Additional file 10Table S7 - List of genes expressed in exactly two tissues  Click here for file
Genes (20): AP1AR, ARAP2, ARPP21, C1orf52, CACNB3, CCSAP, EPHB6, HMGN1, HUWE1, KCNIP3, NKRF, NOS2, PAFAH1B3, PGAP1, PRMT8, RTBDN, SLC44A5, STAU2, ZNF382, ZNF529

Column: 1471-2105-10-348-S10.XLS-Sheet1-Unnamed_3
Caption: for each of eight gene sets expressed exactly in two tissues (see additional file **10**)  Additional file 10Table S7 - List of genes expressed in exactly two tissues  Click here for file
Genes (20): ABCC8, BBIP1, CAMKK1, CDK5R1, CELF3, CSMD3, DLG3, DOP1A, ELAVL2, ENTPD3, FBXL18, HES5, HTT, KLHL4, NPAS2, NPTX2, PCSK1, SLC8A2, SYTL5, UNC79

Column: 1471-2105-10-348-S10.XLS-Sheet1-Unnamed_4
Caption: for each of eight gene sets expressed exactly in two tissues (see additional file **10**)  Additional file 10Table S7 - List of genes expressed in exactly two tissues  Click here for file
Genes (31): AMIGO2, BMP2, BTN3A2, C1QTNF7, CD40, CMKLR1, CXCL1, CYYR1, ETS1, ETS2, EXOC3L1, F2R, FGD5, GBP2, GBP4, GPR68, GZMB, HLA-DPA1, ICAM1, IL15RA, IRF1, LPCAT1, LRRC8C, MAMDC2, MS4A14, MS4A7, NFKB2, PRICKLE1, PTPRB, ROBO4, SWAP70

Column: 1471-2105-10-348-S10.XLS-Sheet1-Unnamed_5
Caption: for each of eight gene sets expressed exactly in two tissues (see additional file **10**)  Additional file 10Table S7 - List of genes expressed in exactly two tissues  Click here for file
Genes (17): ARHGAP18, BMP6, BTNL9, CA13, FOLR1, GPC3, IL33R, IQUB, MDH1B, MISP, PRR15, SCNN1B, SOSTDC1, SOWAHC, STARD8, TMEM200A, WWC2

Column: 1471-2105-10-348-S10.XLS-Sheet1-Unnamed_6
Caption: for each of eight gene sets expressed exactly in two tissues (see additional file **10**)  Additional file 10Table S7 - List of genes expressed in exactly two tissues  Click here for file
Genes (17): ASB4, CHAC1, DNAJB4, FIBIN, GNRH2, IGFN1, LIMK2, NCK2, NRG4, OSER1, PPP2R3A, RBFOX2, RRS1, THAP11, THAP12, TMEM52, TRIM32

Column: 1471-2105-10-348-S10.XLS-Sheet1-Unnamed_7
Caption: for each of eight gene sets expressed exactly in two tissues (see additional file **10**)  Additional file 10Table S7 - List of genes expressed in exactly two tissues  Click here for file
Genes (20): ALOX12, AMPD3, BORCS5, DDI2, GSPT1, JAK2, KAT2B, KRT35, LIMS1, LMO1, MCU, MTPAP, NPRL3, POMC, RAD54L, RAPSN, RIF1, RNF10, SOS1, TFDP1

Column: 1471-2105-10-348-S7.XLS-Sheet1-Table_S4
Caption: was significantly altered vs controls in 3 different published experiments (see additional files 6, **7**)  Additional file 7Table S4- Lists of genes derived from microarray experiments  Click here for file
Genes (1323): A2M, AATF, ABCA1, ABCC3, ABCF1, ABHD2, ABI2, ABL2, ACAA2, ACLY, ACOT2, ACOT7, ACOT9, ACSL4, ACSL5, ACTL6A, ACVR1, ACVR1B, ACY1, ADAM10, ADAM8, ADAMTS4, ADAMTS5, ADAP1, ADAR, ADCY3, ADGRB3, ADISSP, ADRA1D, AEBP1, AGR2, AGRN, AGT, AHR, AHSA1, AIF1, AKAP1, AKAP12, AKAP3, AKR1B1, ALCAM, ALDH18A1, ALDH1A1, ALDOB, ALG1, ALG3, AMPD2, ANAPC13, ANAPC7, ANGPT2, ANKH, ANLN, ANO7, ANTXR2, ANXA10, ANXA13, ANXA4, ANXA5, ANXA6, AP1S2, AP2B1, APBB2, APIP, APLNR, APMAP, APOBEC1, APOC1, APOC2, APP, AQP9, ARFGAP3, ARHGAP25, ARHGAP44, ARHGAP6, ARHGEF10, ARHGEF6, ARL6IP1, ARMCX3, ARPC1B, ARPC2, ARRB2, ASAP1, ASAP2, ASB9, ASCL1, ASL, ASNS, ATAD2B, ATF5, ATIC, ATM, ATP13A3, ATP2A3, ATP2B1, ATP6V0A1, ATP6V1C1, ATP7B, ATP8A1, ATR, AURKA, AURKB, AZGP1, B2M, B3GNT6, B4GALT7, BAG2, BAP1, BASP1, BATF, BAX, BAZ1B, BBX, BCAR1, BCL10, BCL2A1, BIRC3, BIRC5, BLM, BMI1, BMP2, BMP4, BMP6, BPHL, BRAP, BRPF1, BRWD1, BST1, BST2, BTN2A1, BTN2A2, BTN3A1, BTN3A3, BUB1, BUB3, BUD23, BYSL, C10orf95, C1QB, C1RL, C1S, C2, C2CD3, C3AR1, C4A, C4BPB, CA2, CA8, CA9, CACTIN, CADPS, CALCA, CALD1, CALU, CAMK1, CAMSAP2, CAV1, CBFB, CBX6, CCL11, CCL15, CCL18, CCL20, CCL3, CCL3L1, CCL4L1, CCL8, CCN1, CCN2, CCN4, CCNB2, CCR1, CCRL2, CCT4, CD14, CD163, CD1D, CD300A, CD302, CD38, CD47, CD53, CD69, CD79B, CD81, CD83, CD84, CD99L2, CDC14B, CDC25B, CDC42, CDC42BPA, CDC42EP2, CDC42EP3, CDC42EP4, CDC42SE2, CDC45, CDC5L, CDC6, CDCA7L, CDH11, CDH17, CDH5, CDK14, CDK2, CDK9, CDKN3, CDR2, CDX1, CEBPB, CELSR3, CEMIP2, CENPA, CENPB, CENPF, CENPI, CEP164, CEP170, CEP350, CERKL, CERS4, CFAP20, CFB, CFLAR, CFTR, CHD1L, CHDH, CHEK1, CHMP2B, CHN1, CHN2, CHST11, CHST15, CHST2, CIAO1, CIAO2A, CKAP5, CKLF, CKS1B, CKS2, CLC, CLDN15, CLEC4A, CLIC4, CNGB1, CNPY3, CNTN3, COG2, COG3, COL13A1, COL15A1, COL17A1, COL18A1, COL1A2, COL3A1, COL4A1, COL4A2, COL5A1, COL5A2, COL6A1, COL6A3, COPS8, COQ2, CORT, CP, CPD, CPQ, CPVL, CREB5, CREM, CRHR1, CRKL, CRLF3, CRLS1, CRTAP, CSF2RA, CSF2RB, CSF3R, CSRNP2, CSRP3, CST1, CSTF3, CTNNBL1, CTSE, CTSH, CTSL, CTSO, CTSS, CTSZ, CXCL1, CXCL3, CXCL6, CXCR4, CYBA, CYBB, CYCS, CYFIP2, CYP27A1, CYP27B1, CYP2S1, CYRIA, CYRIB, DAB2, DACH1, DAP, DAP3, DAPK1, DAZ2, DCAF12, DCAF13, DCN, DCT, DDAH1, DDC, DDR2, DDX18, DDX21, DEAF1, DECR2, DEPP1, DGKD, DGUOK, DHFR, DISC1, DKC1, DKK3, DLC1, DLG4, DLGAP5, DMBT1, DNAJB11, DNAJC10, DNAJC12, DNAJC15, DNAJC16, DNAJC2, DNALI1, DNASE2, DNM1, DNMT3B, DNPEP, DNPH1, DOCK6, DOCK9, DOK1, DPH2, DPP4, DPYSL2, DPYSL3, DSG2, DUSP2, DUSP6, DYNC1I1, DYRK2, DYRK3, DYSF, E2F4, E2F5, E2F6, EBF1, EBNA1BP2, ECM2, ECT2, EDN1, EDNRA, EEIG1, EFEMP2, EFHD1, EFNA1, EFNB2, EGFL7, EGR2, EGR3, EID1, ELF4, ELOVL5, EMID1, EMP3, ENC1, ENO2, ENPEP, ENPP2, ENPP4, EPB41, EPB41L2, EPDR1, EPHB2, EPHB4, EPRS1, EPS8, ERBB2, ESF1, ESM1, ESYT1, EVI2A, EVI2B, EVL, EXO1, EXOC6, F2R, F2RL1, F5, FADD, FADS1, FADS3, FAIM2, FAM193A, FAM216A, FAM227B, FAM50A, FAM8A1, FAP, FARP1, FASTKD4, FBLN5, FBN1, FBP1, FBXO5, FBXO6, FCER1G, FCGR1A, FCGR2A, FCGR3A, FCGRT, FCHSD2, FGFR1, FGR, FHDC1, FHL2, FHL3, FKBP11, FKBP9, FLRT3, FLT1, FMNL1, FMO5, FMOD, FN1, FOLH1, FOS, FOXA3, FOXF2, FPR1, FPR2, FRAT1, FRZB, FST, FTO, FUCA1, FUT4, FYB1, FYN, FZD5, G0S2, GALC, GALNT10, GANAB, GASK1B, GATA2, GATA4, GATA6, GBA2, GCA, GCNT1, GDA, GEM, GFI1, GJB1, GLA, GLB1, GLRX, GLT8D1, GMFB, GMFG, GMNN, GMPR, GNA12, GNB1, GNG10, GNG11, GNL2, GNLY, GNPDA1, GNPNAT1, GNPTG, GNRH1, GOLM1, GOLM2, GP2, GPA33, GPATCH11, GPC4, GPC6, GPR137B, GPR160, GPR4, GPR65, GPX2, GPX6, GRB10, GRB2, GRIP2, GRK3, GRK5, GSTO1, GTF2H2, GTPBP4, GUCA1A, GUCA1B, GUCY1A1, GYG2, H1-10, H2AC25, H2AZ1, H2AZ2, HACD3, HACL1, HAPLN1, HAT1, HCK, HCLS1, HDGF, HERC5, HERPUD1, HEXA, HGD, HHEX, HINFP, HIPK2, HLA-A, HLA-B, HLA-C, HLA-DMA, HLA-DMB, HLA-DOB, HLA-DRB1, HLA-E, HLA-F, HLA-G, HLTF, HMGA2, HMGB1, HMGB3, HMGCS2, HMGN4, HMOX2, HNF1B, HNRNPA2B1, HNRNPAB, HNRNPU, HOXA9, HOXB5, HOXB6, HOXB7, HOXD8, HPN, HSD11B2, HSD17B11, HSP90AB1, HSPD1, HSPE1, HSPG2, HSPH1, IBTK, ICAM1, ID2, ID3, IDO1, IFI30, IFI35, IFI44L, IFI6, IFIT1, IFIT2, IFITM1, IFITM2, IFITM3, IFNGR1, IFRD2, IFT74, IFT88, IGF2BP2, IGF2BP3, IGFBP3, IGFBP5, IGFBP7, IGHMBP2, IL10RA, IL10RB, IL11, IL13RA2, IL18R1, IL1B, IL24, IL2RG, IL32, IL6ST, ING3, INHBA, INHBB, INSR, IQCE, IQCK, IQGAP2, IRS1, ISG15, ISG20, ISL1, ISLR, ITGA1, ITGA3, ITGA4, ITGA6, ITGA9, ITGAM, ITGAV, ITGAX, ITGB1, ITGB2, ITM2B, ITM2C, ITPK1, ITPR3, IVNS1ABP, JADE2, JCHAIN, KBTBD2, KCNE3, KCNF1, KCNJ3, KCNJ8, KCNN4, KCNQ1, KDELR2, KDELR3, KDR, KIAA0753, KIF14, KIF21B, KIF4A, KIZ, KLHL41, KLRK1, KNTC1, KPNA2, KRR1, KRT20, KRT8, LAGE3, LAIR1, LAIR2, LAMA2, LAMA3, LAMB1, LAMC2, LAP3, LAPTM4B, LAPTM5, LARGE1, LBR, LCP1, LCP2, LDB2, LDLRAD4, LEFTY1, LEPROTL1, LFNG, LGALS1, LGALS2, LGALS3BP, LGALS4, LGTN, LHCGR, LHFPL2, LHFPL6, LHX6, LIFR, LILRB3, LIMA1, LIMS1, LIPA, LMNA, LMNB2, LOXL2, LPGAT1, LPL, LRPAP1, LRPPRC, LRRC32, LSAMP, LSM2, LSR, LTBP1, LTBR, LTC4S, LUM, LY6E, LY86, LYN, LYPD1, LYZ, MACF1, MAD2L1BP, MADD, MAGEA6, MAN2A2, MAN2B2, MANBA, MAP3K11, MAP3K20, MAP4K3, MAPK1, MAPK6, MAPK8, MAPK8IP3, MAPKAPK5, MAPKBP1, MAPRE2, MAZ, MBD4, MBNL2, MBTPS1, MCCC2, MCM3, MCM6, MCM7, MDC1, ME2, ME3, MEF2C, MELTF, MEOX1, MFHAS1, MGAM, MGAT2, MGAT4A, MGP, MGST3, MIA3, MICAL3, MITF, MME, MMP1, MMP10, MMP15, MMP2, MMP3, MMP7, MNDA, MOGS, MPC2, MPPED2, MRC1, MRE11, MRPL9, MRPS35, MRPS6, MS4A4A, MSC, MSH5, MSH6, MSR1, MST1R, MSX1, MSX2, MTHFD2, MTHFS, MTMR10, MTMR11, MTR, MUC2, MUC3B, MUC5AC, MXRA8, MYB, MYBL2, MYCN, MYH9, MYO1A, MYO1F, MYO5C, MYOF, MYOZ3, N4BP1, NASP, NCBP2, NCF2, NCF4, NDUFC2, NECTIN3, NEDD4L, NEDD9, NEFM, NEK2, NEK3, NEK9, NEU1, NFATC1, NFE2L1, NFE2L3, NFKB2, NGDN, NHSL3, NID1, NID2, NIFK, NINJ1, NMBR, NMI, NNMT, NOP56, NPDC1, NPR2, NPTN, NQO1, NR0B2, NR1H3, NR1I2, NR2C1, NR2F1, NR2F2, NR4A1, NRCAM, NRP2, NT5DC3, NT5E, NUCLEOLIN, NUDC, NUP160, NUP42, NUP98, OBI1, OCIAD2, ODC1, OLFM4, OPA1, OSGIN2, OSMR, P2RX4, P2RX5, P3H3, P3H4, P4HA2, PAICS, PAIP1, PAK1, PALM2AKAP2, PANX1, PARK7, PARP1, PCDH12, PCDHA5, PCNA, PCOLCE, PDE4B, PDE4D, PDE4DIP, PDE5A, PDE8A, PDGFA, PDGFC, PDGFRB, PDIA4, PDLIM7, PDPN, PDS5B, PECAM1, PENK, PFN2, PGC, PGM3, PGS1, PHC2, PHLDA3, PHLPP2, PHTF1, PHYH, PIGK, PIGL, PIGR, PIGT, PIK3CD, PIK3R3, PILRA, PIM2, PIP5K1B, PIPOX, PIWIL1, PKIG, PKMYT1, PKP2, PLA2G4C, PLA2G7, PLA2R1, PLAAT3, PLAAT4, PLAT, PLAU, PLCB1, PLCB4, PLCL2, PLEK, PLEK2, PLEKHM2, PLEKHO2, PLIN2, PLK1, PLOD1, PLOD3, PLPP2, PLTP, PLXNA1, PLXNA3, PLXND1, PMP22, POC1A, PODXL, POFUT1, POLD3, POLR1C, POLR1D, POLR1H, POLR2H, POLR2K, PON2, POP1, POPDC2, POT1, PPARG, PPAT, PPM1H, PRDX3, PRDX4, PREPL, PRKCA, PRKCH, PRKDC, PROCR, PROM1, PRPS1, PRPS2, PRRX1, PRSS12, PRSS21, PRSS23, PSMA7, PSMB10, PSMB4, PSMB9, PSMC2, PSMD3, PSME2, PSME3, PTAFR, PTCD3, PTEN, PTGDR2, PTGER2, PTGFR, PTGS2, PTK2B, PTP4A3, PTPRB, PTPRC, PTPRJ, PTPRK, PTPRM, PTPRN2, PTRH2, PUM3, PXDN, PYCR1, PYCR2, RAB18, RAB23, RAB29, RAB32, RABAC1, RAC2, RAD23A, RAD51, RAD51AP1, RAD54L, RAMP1, RAP1A, RAPGEF4, RARRES1, RARRES2, RASSF2, RBM38, RBM42, RBMS1, RBPJ, RCAN1, RCAN2, RCBTB1, REG1A, REG1B, REPS2, RFC3, RFC4, RFTN1, RFX5, RFXAP, RGS1, RGS19, RGS2, RGS3, RGS5, RHEB, RHOB, RHOC, RHOH, RIMS2, RNASE1, RNASE4, RNASEH2A, RNASEH2B, RNASET2, RNF130, RNF34, RNF39, RNF5, RPGR, RPN1, RPN2, RPS6KA1, RRBP1, RRS1, RTL8A, RUNX1, RUVBL1, RWDD2A, RXYLT1, SCAF8, SCARB1, SCG5, SCHIP1, SCMH1, SCML1, SDC2, SDC3, SDCBP, SEC13, SEC22C, SEC24D, SEC31B, SEC62, SEL1L, SELENBP1, SELL, SELPLG, SEMA3A, SEMA3C, SEMA5A, SERBP1, SERINC3, SERPINA3, SERPINE1, SERPING1, SERPINH1, SF3B2, SFI1, SFXN3, SGCB, SGCE, SGK2, SH2B3, SH2D2A, SH2D3C, SH3KBP1, SHC1, SIGLEC7, SKIC2, SLA, SLC12A2, SLC12A7, SLC16A1, SLC1A1, SLC1A2, SLC20A1, SLC22A4, SLC23A2, SLC25A33, SLC29A2, SLC2A3, SLC35A5, SLC35D2, SLC39A1, SLC39A14, SLC3A2, SLC40A1, SLC43A1, SLC4A2, SLC4A4, SLC5A6, SLC6A6, SLC6A8, SLC75A1, SLC7A1, SLC7A6, SLC9A1, SLX1B, SMAD7, SMARCA5, SMC1A, SMPDL3B, SNAI1, SND1, SNED1, SNRNP35, SNRPA1, SNRPB2, SNRPE, SNRPG, SNX13, SOAT1, SOCS3, SOCS5, SOSTDC1, SP100, SP110, SPARC, SPG21, SPINK1, SPON1, SPON2, SPP1, SPRY1, SPRY2, SPRYD7, SPTBN1, SQSTM1, SRD5A1, SRM, SRSF10, SSB, SSR2, SSR3, SSX2IP, ST3GAL5, ST6GAL1, ST7, STAMBP, STAT5A, STBD1, STC1, STEAP1, STEAP2, STIM2, STK17B, STK25, STK3, STK4, STOM, STUM, STX1A, STX2, SULF1, SULT1A2, SULT1C2, SUMO3, SURF2, SYNGR2, TAF15, TAF1A, TAF5L, TAGLN2, TBC1D31, TBL2, TBPL1, TBXAS1, TCF21, TCF4, TCIRG1, TCN2, TDO2, TDP2, TEAD4, TEK, TENM4, TENT4A, TFAM, TFEC, TFF1, TFF3, TFPI, TGFBR2, TGOLN2, THAP12, THAP3, THBS1, THBS2, THEMIS2, THY1, TIA1, TIMM17A, TIMP1, TK1, TKTL1, TLR4, TM4SF4, TM4SF5, TM9SF2, TM9SF3, TMBIM4, TMED5, TMEFF2, TMEM106A, TMEM176B, TMEM184B, TMEM258, TMEM63A, TMSB4X, TNFAIP3, TNFAIP6, TNFRSF10B, TNFRSF10C, TNFRSF11B, TNFRSF12A, TNFRSF14, TNFRSF1B, TNFSF11, TNFSF13B, TNPO1, TNS3, TOMM34, TOP2A, TOPBP1, TOR1A, TOR1AIP1, TOX3, TPM1, TPP1, TRAF1, TRAM1, TRANK1, TRAPPC3, TRDN, TRIM21, TRIM31, TRIM44, TRIM66, TRIP13, TRMT11, TROAP, TRPA1, TRPM2, TSC22D1, TSHZ1, TSKU, TSLIG3A, TSN, TSPAN1, TSPAN12, TSPAN13, TSPAN18, TSPAN3, TSPAN4, TSPAN8, TSPYL5, TTYH1, TUBA1A, TXNRD1, TYK2, TYROBP, U2SURP, UBB, UBD, UBE2C, UBE2E3, UBE2L6, UCP2, UFD1, UGCG, UGGT2, UGT2B7, UMPS, USP12, USP18, USP37, UVRAG, VAMP4, VASP, VBP1, VCAM1, VCAN, VIL1, VILL, VNN1, VNN2, WARS1, WDHD1, WFS1, WIPI2, WNT11, WSB1, WWC1, WWP1, WWP2, XBP1, XPNPEP1, XPO5, XPO7, XRN2, YWHAH, ZDHHC12, ZDHHC17, ZFPL1, ZMIZ1, ZNF124, ZNF146, ZNF189, ZNF195, ZNF200, ZNF22, ZNF239, ZNF254, ZNF263, ZNF473, ZNF500, ZNF75D, ZSCAN9, ZWINT
